Source: Rummagene, which extracts columns of genes from supplementary tables. Genes are given as human symbols even where the study used another organism, and not in the table's order.

Genes (6): MBD1, MBD2, BIN1, MCC, MLX, MXD4
Column: pone.0050813.s001.txt--APC; pone.0050813.s002.txt--APC
Caption: See **Files S1**  Detailed mutation statistics for each of APC and the other 10 canine genes from exon-resequencing analysis with the canine adenomas listed in Table S1.(TXT)  Click here for additional data file

Paper: PMC3519478
